Gene lists read by software from the paper's tables and supplementary files (Rummagene). Names were converted to human gene symbols, whatever the organism studied; row order is not kept.

Genes (5): CD44 KRT14 KRT19 MMP9 MYC
Column: 10549_2017_Article_4413.nxml--Biomarker
Caption: expression, using the maximum of all biomarker-specific values per individual, are provided in Table **2**  Associations of progression of involution with biomarker expression, based on maximum expression across all TDLU measured within an individualCK19CK14CD44MMP9Tenascin CpSTAT3c-MycPlasminogenKi67

Paper: PMC5645446
